Paper: PMC13641740
Gene lists read by software from the paper's tables and supplementary files (Rummagene). Names were converted to human gene symbols, whatever the organism studied; row order is not kept.

Column: DataSheet1.pdf-1-Target
Genes (36): ACP5, ANG, ANOS1, C1QTNF1, CDON, COL28A1, CRHBP, DIABLO, DUSP3, DVL2, EIF4H, EPHA4, EZR, FAP, GRN, HMOX1, IFIT3, IGFBP7, IL1R1, IL6ST, LRRC15, LST1, MARCKSL1, MAT2B, MFAP2, MPO, MX1, NAGK, PCOLCE, PLXND1, SELENOW, TFRC, TLR5, TNFAIP8, TNXB, VAT1

Column: DataSheet1.pdf-2-OLFML3
Genes (37): ADAMTSL2, AFM, B3GALT2, B4GALT6, CD200R1, CDH5, CLEC3B, COL1A1, COL6A3, CRABP2, CTHRC1, DUT, DYNLRB1, DYNLRB2, EPHB4, EPHB6, FAM3B, FLRT2, FTL, H2BC26, IL19, LCP1, LRRC4C, NFKBID, NPTN, NUCB1, OLFM2, PAPSS1, PRND, RAB26, RBM28, RET, ROR1, SHANK3, THTPA, TXNL4B, UNC5B

Column: DataSheet1.pdf-3-COLEC11
Genes (20): ABHD10, ALCAM, ALOX15B, ARL5B, BLNK, C1S, CHAD, CTSH, FGL1, GCH1, H2BC21, IL20RA, INSR, MXRA8, NEK7, RPRD1B, SPON2, SULT4A1, TFPI2, TSSK1B
